Gene lists read by software from the paper's tables and supplementary files (Rummagene). Names were converted to human gene symbols, whatever the organism studied; row order is not kept.

Genes (429): AASDHPPT, ABHD10, ABHD18, ABRAXAS1, ACTL6A, ACTR3, ACTR6, ADAM2, ADGRL4, ADSS2, AGGF1, AGMO, AGPS, AMN1, ANGPTL5, ANKRD50, AP1AR, APOOL, ARL1, ARL4A, ARL5A, ASB3, ASF1A, ATG3, ATP6V1C1, ATXN3, BACH1, BAG4, BBIP1, BBS10, BBS12, BBS5, BET1, BORA, BRD10, BRDT, BTAF1, C18orf54, C1GALT1, C1GALT1C1, C3orf38, CALM2, CAPZA2, CASD1, CBR4, CCDC110, CCDC117, CCDC179, CCDC59, CCNA2, CCNC, CD302, CD46, CDC37L1, CDC40, CENPL, CEP20, CEP44, CEP85L, CERKL, CFAP210, CFAP96, CFH, CFHR2, CFHR5, CGRRF1, CHD1, CISD2, CLK1, CLK4, CNEP1R1, CNOT2, COBLL1, COL4A5, COQ10B, COX20, CPSF6, CRISP2, CSNK1G3, CTAGE1, CUL3, CUL5, CXCL10, CXorf58, CYLC2, DCAF13, DCUN1D1, DCUN1D4, DCUN1D5, DDI2, DDX43, DDX53, DEFB118, DEFB126, DEPDC4, DHX36, DLD, DNAAF4, DNAJB9, DNAJC15, DPPA2, DPY19L4, DRAM2, DSCC1, DSTN, DTWD1, DUSP11, DYNC1LI1, EAF2, EED, EFCAB13, EIF1AX, EIF4E, ENKUR, ERCC8, ERGIC2, ESCO1, FABP2, FAM204A, FAM9A, FAM9C, FBXO11, FKBP3, FKTN, FPGT, FUBP1, FUNDC1, GAGE1, GALNT3, GAPT, GEMIN2, GK5, GLMN, GLS, GOLT1B, GPALPP1, GPR75-ASB3, GPRASP3, GTF2A1, GTF2H2, GTF2H2C, GTPBP10, GUF1, GYPA, GYPB, HACE1, HAUS1, HBS1L, HECTD2, HIGD1A, HOOK1, HPF1, HSD17B4, HSPE1-MOB4, IARS2, IDI1, IFRD1, IL13RA2, IL6ST, IMPA1, ING3, INIP, INTS8, IPMK, IQUB, IRAK4, KATNA1, KATNBL1, KCMF1, KGD4, KIAA1586, KIF3A, KLHL2, KLHL28, KYNU, LIN9, LIPJ, LIPK, LMBRD1, LMBRD2, LRCH2, LRRC70, LRRD1, LSM5, LSM8, LUC7L3, LYPLAL1, MAP4K5, MED31, MEIG1, MEIKIN, MEIOB, METTL5, MIER3, MIMS1, MINDY3, MIS18BP1, MITD1, MLLT10, MND1, MNS1, MOB1B, MRPL1, MRPL13, MRPS10, MRPS31, MRPS35, MRPS9, MSH3, MSH4, MSL2, NADK2, NAF1, NCKAP1, NDC80, NDEL1, NDUFB5, NDUFS4, NFU1, NFYB, NHLRC2, NIFK, NIPSNAP3A, NIPSNAP3B, NMI, NOAZFP, NPAT, NPM1, NTS, NUBPL, NUF2, NUP37, NUP42, NUP58, OGN, OLAH, OOSP2, OPA1, ORMDL1, PAIP1, PAPOLA, PAXBP1, PELI1, PEX13, PFDN4, PGBD4, PGGT1B, PHF3, PHF6, PI15, PIAS1, PIAS2, PICALM, PLA2G7, PLEKHF2, PNPT1, POLE2, POLR2K, POT1, PPHLN1, PPID, PPP1R12A, PPP2R5A, PRELID3B, PRMT3, PRPF40A, PUM2, RAB14, RAB2A, RAB4A, RABGGTB, RABL3, RAD18, RAD51AP2, RAP1B, RBM12B, RBM48, RBM7, RGPD1, RGPD2, RINT1, RLF, RLIG1, RMP64, RNASEH2B, RNF139, RNF141, RNF19A, RTN4, RWDD4, S100G, SASS6, SCAF8, SCFD1, SET, SHCBP1L, SHLD2, SIAH1, SIRT1, SKA2, SLC17A5, SLC25A16, SLC30A9, SLC35F5, SLC36A4, SLCO6A1, SMAD4, SMARCA5, SMARCAD1, SMC4, SMCHD1, SMIM8, SMNDC1, SMR3B, SNRNP27, SNX10, SNX13, SNX16, SNX6, SOS1, SPAG1, SPATA7, SPC25, SPO11, SRP19, SRP54, SRSF12, SRSF3, STK17A, STPG2, STRAP, STRN3, SUB1, SUCLA2, SUCO, SUZ12, SVIP, SYCP2L, SYDE2, SYNCRIP, SYNJ1, TAF9, TAFA2, TBC1D23, TCEAL8, TDRD6, TERB1, TERB2, TEX30, TEX9, TFB2M, TFG, TGFBR1, THAP1, THAP2, THAP5, THOC1, THUMPD2, TLK1, TMEM126A, TMEM126B, TMEM144, TMEM168, TMEM184C, TMEM38B, TMEM68, TMF1, TOP2B, TOPORS, TPMT, TPRKB, TRIM59, TRNT1, U2SURP, UBA6, UBE2D1, UBE2V2, UBE2W, UBLCP1, UBR3, UBXN2B, UCHL5, UFM1, UGGT2, URI1, USP12, USP53, VAMP4, VRK1, WDR36, WDR43, WDSUB1, WWP1, ZBED8L, ZC3H8, ZCCHC9, ZCWPW2, ZFAND6, ZFC3H1, ZFY, ZHX1, ZNF280B, ZNF280C, ZNF280D, ZNF320, ZNF326, ZNF417, ZNF468, ZNF480, ZNF518B, ZNF528, ZNF534, ZNF578, ZNF586, ZNF610, ZNF644, ZNF701, ZNF711, ZNF800, ZNF808, ZNF816, ZNF83, ZNF845, ZNF860, ZNF888, ZNHIT6, ZPBP, ZPBP2, ZSWIM2
Column: 41598_2025_27070_MOESM1_ESM.xlsx-S_tableS3-Unnamed_0

Genes (899): AACS, ABCF3, ABHD12, ABHD14A-ACY1, ABT1, ACER2, ACOT1, ACOT2, ACTR1B, ACTR3B, ACTR5, ACTRT3, ADAMTS1, ADAMTS16, ADAMTS5, ADCY2, AFAP1, AGMAT, AGO2, AJUBA, AK4, AKAP8, ALDH5A1, ALG1, ALG1L2, ALG2, ALYREF, AMDHD1, AMER2, AMFR, AMT, ANKFY1, ANKLE1, ANKRD10, ANKRD34A, ANKRD60, ANKS6, AQP11, ARFGAP1, ARGLU1, ARHGAP36, ARHGAP44, ARHGAP6, ARHGEF33, ARHGEF7, ARID1B, ARL9, ARMS2, ARPC1A, ARPC2, ARSB, ARSD, ATG4B, ATP10A, ATP1B4, ATP9B, ATPAF1, ATXN7L3, AUTS2, AXIN2, B3GALT5, B3GNT2, B4GALT1, BABAM1, BACE2, BARHL2, BCAP31, BCL2L1, BCL2L12, BCL7A, BCL7B, BEND4, BEND5, BHLHE40, BIRC5, BLOC1S2, BMP2, BMPER, BOD1, BRD3OS, BRD9, BTBD16, BTBD19, C10orf53, C11orf52, C12orf43, C16orf95, C1QBP, C1orf53, C20orf202, C2CD2, C4orf46, C5orf52, C6orf118, C6orf136, CA5A, CABLES1, CADM1, CALB2, CALCA, CAMSAP1, CARS2, CAV1, CAV2, CBR3, CCDC17, CCDC70, CCDC89, CCER1, CCKBR, CCL15, CCL22, CCL4, CCN1, CCNL2, CCNY, CCR6, CD1D, CD247, CD320, CD3E, CD83, CD99, CDC42BPB, CDC42EP3, CDPF1, CDRT15, CDX4, CEP72, CERK, CFAP107, CFAP119, CFAP144, CFAP20, CFAP97D1, CHCHD5, CHKB, CHMP4B, CHST15, CIMIP4, CITED1, CLDN7, CLDN8, CLEC14A, CLIP3, CLN8, CLPSL1, CLPSL2, CLRN3, CMTM1, CNDP1, COA1, COG8, COL23A1, COLGALT2, COPS9, COQ10A, COQ7, COX10, COX5B, COX6A1, CPOX, CPT1A, CRACD, CRACDL, CREB5, CREBBP, CRKL, CSH1, CSKMT, CSRP3, CST9, CTDSPL, CTNS, CTRL, CUL4A, CXXC4, CYB5D2, CYP26A1, CYP27B1, CYP2J2, CYP2U1, CYP4F11, CYP4F22, DACH1, DACT1, DBX2, DCANP1, DCTN3, DDAH1, DDAH2, DDX28, DET1, DHX33, DIO2, DIP2C, DKK1, DLEU7, DLX1, DMRT1, DNAJA4, DNAJC17, DNAJC22, DNAJC25, DNAJC9, DNER, DPF3, DPM3, DSCAM, DUSP15, DUSP21, DXO, DYNC1H1, EBPL, EDA, EDARADD, EDEM1, EEF2KMT, EFNA1, EFNB2, EIF3B, EIF4EBP2, ELAVL1, ELMO1, EMD, ENPP6, ENTR1, ENTREP2, EOMES, EPM2A, ERAL1, ESM1, ESRP2, ESX1, ESYT2, ETS2, EVA1C, EXOC3, FABP3, FAM120A, FAM149A, FAM171A1, FAM174A, FAM193A, FAM25C, FAM25G, FAM47A, FAM47E, FAM47E-STBD1, FAM86B1, FAM86B2, FAM8A1, FANCA, FANCD2OS, FANCF, FARP1, FARS2, FAU, FAXC, FBLN5, FBP1, FBXL17, FBXW8, FIMP1, FLVCR1, FLVCR2, FOXL2NB, FOXRED1, FRMD4A, FUCA1, FXN, GABRA5, GAD1, GAL, GALNT17, GALNT2, GARRE1, GATB, GET1, GFRA1, GGA2, GH2, GID4, GID8, GLDN, GLG1, GLIS3, GLT6D1, GNA13, GNAL, GNG7, GOLGA3, GOSR2, GPR139, GPR143, GPR158, GPR37, GPRIN1, GPX3, GRB10, GRM7, GRP, GRPEL1, GRTP1, GTF3C4, GTPBP1, GTSE1, GXYLT2, GYG2, GZF1, H1-1, H1-3, H2AP, H3C12, H4C14, H4C15, H4C4, H4C5, HABP4, HAP1, HCN1, HCST, HEBP1, HEXD, HEY2, HLA-DMA, HMGB3, HNRNPM, HNRNPUL2, HOOK2, HOPX, HOXA1, HOXA2, HOXB1, HOXB13, HOXC11, HOXC6, HOXD8, HPR, HPSE2, HS6ST2, HSD17B2, HSF5, HTR4, HTRA2, HYI, ICAM3, ICAM4, IDS, IFNL4, IGFBP1, IGFBP6, IGFLR1, IL13, IL15RA, IL17F, IL17RC, IL17RE, IL37, IL4, IMPA2, ING5, INO80B, INO80C, INPP5A, INPP5K, INSYN2A, INTS15, IPPK, IQCF1, IQCF2, IQCJ-SCHIP1, IRF2, IRX6, ISCA2, ISL1, IZUMO1, JAM3, JARID2, JMJD6, JPH1, KCNC2, KCNJ3, KCNJ8, KCNN2, KCTD10, KHDC3L, KIAA1549, KIF25, KL, KLB, KLF7, KLHL14, KLHL3, KLHL6, KMT5A, KRT28, KRTAP19-1, KRTAP19-3, KRTAP19-5, KRTAP4-1, KRTAP4-4, KRTAP6-1, KRTCAP3, LAGE3, LCE3A, LCE3C, LCE3E, LCMT2, LCN8, LGI2, LGMN, LMCD1, LMTK2, LOC102724594, LOX, LPCAT3, LRRC57, LSM11, LUC7L, LURAP1L, LY6G5B, LY6G6C, LYPD1, LYZL1, LYZL6, MAGEA8, MAGIX, MAML1, MAML3, MANF, MAP3K15, MAP3K21, MASP2, MEA1, MED27, MED29, MESD, MEX3C, MGLL, MGMT, MKRN2OS, MKX, MLKL, MMP21, MOB3B, MOSPD3, MPC1, MPP1, MRGBP, MRGPRX3, MRPL17, MRPL27, MRPL36, MRPL58, MRPL9, MRPS7, MS4A8, MSRA, MSRB1, MSRB2, MSRB3, MST1, MT3, MTCH1, MTHFS, MUC12, MVB12B, MYCL, MYL4, MYO16, MYOM2, NAA30, NAAA, NALF1, NAXD, NDUFAF3, NDUFB2, NDUFC2-KCTD14, NDUFS3, NDUFS6, NEDD4L, NELFCD, NFKBIE, NGRN, NHLRC1, NHP2, NHSL2, NID1, NIP7, NLRP7, NOA1, NOM1, NOP14, NOS1AP, NPAS3, NPM3, NR2C2AP, NR2E1, NR6A1, NRIP3, NRXN1, NT5C1B, NT5C1B-RDH14, NT5DC3, NTF3, NTF4, NTNG1, NUDT16, NUP93, NUTF2, NXPH2, NYAP2, OCA2, OGFOD3, OOEP, OPN1SW, OR5M11, OR8D1, OSR2, OTOP1, OTUD5, OTULIN, P2RX4, PABIR1, PANK1, PANO1, PAQR6, PARD6A, PCBP1, PCDH19, PCDH7, PCDHAC1, PCDHAC2, PCDHB10, PCDHB12, PCDHB13, PCDHB14, PCDHB15, PCDHB4, PCDHB6, PCDHB7, PCDHB8, PCDHB9, PCDHGA10, PCDHGA12, PCDHGA2, PCDHGA3, PCDHGA4, PCDHGA5, PCDHGA8, PCDHGB2, PCDHGB3, PCDHGB4, PCDHGB5, PCDHGB6, PCDHGB7, PCGF1, PCSK6, PCYT1A, PDCD2, PDCD7, PDE12, PDE8B, PDPK1, PDRG1, PDZK1IP1, PDZRN4, PEDS1-UBE2V1, PEG10, PFDN2, PFDN6, PGPEP1, PGR, PGS1, PHACTR3, PHF13, PHLPP1, PI4K2A, PIGL, PIGS, PIK3CG, PKD2, PLA2G10, PLA2G12B, PLAAT2, PLAAT4, PLEKHB2, PLP2, PLPBP, PLPP4, PMPCA, PNMA2, PODXL, POFUT1, POLM, POLR1E, POLR3K, POU6F2, PPARA, PPP1R1A, PPP1R3F, PPP1R7, PPP1R8, PPP2R2D, PPT1, PPTC7, PQBP1, PRELID3A, PRG2, PRICKLE4, PRKAG2, PRKCQ, PRKN, PRM1, PRM2, PROCR, PROX1, PRPSAP1, PRR15L, PRR20A, PRR20B, PRR20C, PRR20D, PRR20E, PRR29, PRSS16, PRSS21, PRSS41, PRXL2C, PSMB4, PSMD3, PSPN, PTCH1, PTCHD1, PTCHD3, PTGR3, PTPN21, PTPRCAP, PTRHD1, PTTG1IP, PTX3, PUDP, PXMP2, QDPR, QSOX2, R3HCC1, RAB3B, RAB4B, RAD52, RANBP1, RANGRF, RBM14, RBM24, RCC1L, RCC2, RCCD1, RCN1, RDH10, REG1B, RETNLB, RETREG2, RETREG3, RGS10, RGS12, RGS20, RHOXF1, RIMKLA, RIPK3, RIPPLY3, RNASEH2A, RNASEH2C, RNF114, RNF122, RNF135, RNF169, RNPS1, RPL7A, RPLP1, RPP21, RPS16, RPS27, RPUSD2, RRM2, RSPH9, RTL5, RTN1, RTN2, RUNDC1, S100A12, SAA2, SACK1D, SAFB, SAFB2, SAT2, SAYSD1, SBSPON, SCLY, SDC1, SEC14L1, SEPHS1, SERPINA4, SERPINB6, SERPINB9, SERPIND1, SERTM1, SETD6, SFMBT2, SFXN5, SH2D3A, SH3BGRL2, SH3KBP1, SHC3, SHISAL1, SHOX2, SHROOM1, SIRT3, SIRT4, SLC10A4, SLC16A10, SLC19A2, SLC1A4, SLC22A1, SLC22A15, SLC22A2, SLC25A28, SLC27A2, SLC34A2, SLC35E2B, SLC35F3, SLC3A2, SLC66A3, SLC67A2, SLC6A5, SLC9A8, SLITRK5, SMG6, SMIM11, SMIM20, SMOC2, SNTB1, SNTB2, SNTG2, SOBP, SOCS7, SORCS1, SOWAHB, SP7, SPAAR, SPACDR, SPDYE2, SPDYE2B, SPDYE5, SPDYE6, SPINK2, SPIRE1, SPMAP1, SPPL3, SPRED2, SPRR2A, SPRR2B, SPRR2D, SPRR2E, SPRR2G, SPX, SRA1, SRD5A2, SRD5A3, SRY, ST3GAL3, ST6GAL2, ST6GALNAC5, STARD7, STIMATE, STK35, STRIP1, SUFU, SUMO3, SVOPL, SYCE1L, SYN1, SYNM, TAF4, TAF6L, TAFA3, TAGLN3, TBC1D2B, TBX18, TBX21, TCERG1L, TCF7L2, TCHH, TCHP, TENT5A, TERF2IP, TEX261, TFAP2C, TFPT, TGIF1, TGIF2-RAB5IF, TGIF2LX, TGIF2LY, THOC3, THRA, TIMM50, TIMP4, TLCD3A, TMEM163, TMEM170B, TMEM174, TMEM181, TMEM223, TMEM247, TMEM254, TMEM35B, TMEM47, TMEM98, TMX2, TNFRSF11A, TNFRSF12A, TNFRSF1A, TNIP2, TNP1, TOMM34, TOMM5, TP53RK, TP53TG5, TPM1, TRAM2, TRAPPC1, TRAPPC4, TRIB1, TRIM3, TRIM4, TRIM44, TRMT112, TRPC4AP, TRPC7, TSPY3, TSPYL1, TSPYL5, TTLL11, TYMS, U2AF1, U2AF1L4, UBE2G2, UBE2Q1, UBE2Z, UBL5, UBQLN2, UCHL1, UQCC6, UQCRQ, USE1, USF1, USP11, USP31, USP39, USP49, UVSSA, VCF1, VCY, VCY1B, VDAC1, VEGFA, VIM, VMA21, VPS25, VPS37B, WDFY1, WDR37, WDR5, WDR88, WIPI2, WRNIP1, WSB2, WWOX, WWTR1, XAGE1A, XAGE1B, XK, XKR4, YPEL1, YPEL4, YY2, ZAR1L, ZBED4, ZC3HAV1L, ZC4H2, ZCCHC14, ZMYND8, ZNF236, ZNF346, ZNF367, ZNF581, ZNF622, ZNF786, ZXDA, ZXDC
Column: 41598_2025_27070_MOESM1_ESM.xlsx-S_tableS3-Unnamed_1

Genes (48): ANKRD9, BLOC1S3, C1QTNF4, C6orf120, CALHM6, CCDC166, CHMP1B, CITED4, CNRIP1, DUSP28, FOXB2, FOXD2, FOXE3, FOXQ1, FRAT2, GAS1, GLRX5, GNG8, GSC, H2AB1, H2AC21, H2AC25, HDGFL1, HOXC12, ID4, IRX5, LBX2, LGALS7, LRATD2, LRRC10B, LRRC26, LTC4S, NDUFAF8, NHLH2, PFN3, PHOX2A, POU3F1, RASSF10, RNF225, SDF2L1, SMIM10L2B, SOX17, SP9, TLX2, TRIR, UCN, URAD, ZNF316
Column: 41598_2025_27070_MOESM1_ESM.xlsx-S_tableS3-Unnamed_2

Genes (105): ACER2, ADAMTS5, AGMAT, ALYREF, ANKLE1, ANKS6, AXIN2, B3GALT5, B4GALT1, CA5A, CAMSAP1, CARS2, CCDC70, CCL4, CCN1, CD1D, CD320, CFAP20, CIMIP4, CITED1, CLPSL2, COLGALT2, COX5B, CPT1A, CYB5D2, DDAH1, DDAH2, DIP2C, DLEU7, DNER, DPM3, EIF3B, ENTR1, ERAL1, ESM1, ESRP2, FARP1, FAU, FBXW8, FOXL2NB, GPRIN1, ING5, INSYN2A, ISCA2, KRTAP4-1, MOB3B, MRGPRX3, MRPL17, MRPL58, MRPL9, NALF1, NFKBIE, NHP2, NID1, NLRP7, NPM3, OOEP, PCDHB10, PCDHB4, PCDHB7, PCDHGA2, PCDHGA3, PCDHGA5, PDCD7, PEDS1-UBE2V1, PLP2, PMPCA, PRICKLE4, PRR15L, PTPN21, PTPRCAP, R3HCC1, RANGRF, RCC1L, RGS10, RIMKLA, RIPK3, RNASEH2C, RSPH9, SCLY, SERPINB6, SIRT3, SLC25A28, SLC67A2, SNTB1, SPAAR, SPDYE2, SPDYE2B, SPDYE6, SPRR2G, SUMO3, SVOPL, TAFA3, TAGLN3, TENT5A, TEX261, TFAP2C, TFPT, TGIF2-RAB5IF, TIMP4, TSPYL1, UBE2Q1, WDFY1, WWTR1, XKR4
Column: 41598_2025_27070_MOESM1_ESM.xlsx-S_tableS3-Unnamed_3

Genes (50): ACBD7, BEX5, BNIP2, C19orf18, CENPH, CFAP141, CHRNA5, CLN5, CMC2, COMMD8, COX7A2, CRLS1, CTBS, DPY19L1, DYNLT2, ELOC, ENPP5, GAGE12B, GCLM, GCSH, GLRX2, HNRNPD, LCE6A, LEMD3, MISO1, MRPL19, MRPL44, MT-ATP8, MZT1, NDUFA5, PARD6B, PPA2, PRAC1, PRR27, RCN2, RIPPLY2, RLN1, RSL24D1, SELENOF, SF3B6, SKP1, SLC25A32, SNRPG, SPANXN1, TERF1, TRAPPC6B, TSLIG2, TXNRD3, WEE1, YAF2
Column: 41598_2025_27070_MOESM1_ESM.xlsx-S_tableS3-Unnamed_4

Genes (228): ABHD18, ABRAXAS1, ACTL6A, ACTR3, ADAM2, ADGRL4, AGGF1, AMN1, ANGPTL5, ANKRD50, AP1AR, ARL5A, ASB3, ATG3, BET1, BORA, BRD10, BRDT, C18orf54, C3orf38, CALM2, CAPZA2, CASD1, CBR4, CCDC110, CD46, CEP44, CEP85L, CFAP96, CFH, CFHR2, CFHR5, CHD1, CLK1, CLK4, CNEP1R1, CNOT2, COQ10B, CPSF6, CSNK1G3, CUL5, CXorf58, CYLC2, DCUN1D1, DCUN1D5, DDI2, DDX43, DDX53, DEFB126, DHX36, DNAAF4, DNAJB9, DNAJC15, DRAM2, DSTN, DTWD1, DYNC1LI1, EAF2, EFCAB13, ERCC8, ERGIC2, ESCO1, FABP2, FAM9C, FBXO11, FPGT, FUBP1, FUNDC1, GALNT3, GK5, GLMN, GOLT1B, GPALPP1, GPR75-ASB3, GTF2A1, GTF2H2, GTF2H2C, GUF1, GYPA, GYPB, HACE1, HIGD1A, HPF1, HSD17B4, HSPE1-MOB4, IARS2, IL13RA2, IL6ST, IMPA1, ING3, INTS8, IRAK4, KATNA1, KATNBL1, KCMF1, KGD4, KIAA1586, KLHL28, LIN9, LIPJ, LIPK, LMBRD1, LRCH2, LRRC70, LSM8, LYPLAL1, MAP4K5, MEIOB, METTL5, MINDY3, MIS18BP1, MITD1, MLLT10, MND1, MNS1, MRPL1, MRPS35, MSH4, NFYB, NHLRC2, NIFK, NIPSNAP3A, NIPSNAP3B, NMI, NOAZFP, NPAT, NUBPL, ORMDL1, PAPOLA, PHF3, PHF6, PIAS2, PLEKHF2, PNPT1, POLE2, PPID, PPP1R12A, PRPF40A, PTGES3, PUM2, RAB14, RAB2A, RABGGTB, RAD51AP2, RAP1B, RBM12B, RBM48, RLIG1, RWDD4, S100G, SASS6, SCAF8, SCFD1, SLC30A9, SLC36A4, SMARCAD1, SMC4, SMCHD1, SNX10, SNX13, SNX16, SNX6, SPATA7, SPC25, SRP19, SRP54, SRSF12, STPG2, STRAP, STRN3, SUB1, SUCLA2, SUCO, SUZ12, SYNCRIP, TAF9, TBC1D23, TCEAL8, TERB1, TEX9, TFG, THAP2, THAP5, THOC1, THUMPD2, TMEM126A, TMEM126B, TMEM168, TMEM184C, TMEM68, TMF1, TPMT, TPRKB, TRNT1, UBA6, UBE2D1, UBE2V2, UBE2W, UBLCP1, UBXN2B, UFM1, URI1, WDR36, WDSUB1, WWP1, ZBED8L, ZCCHC9, ZCWPW2, ZFAND6, ZNF280B, ZNF280C, ZNF280D, ZNF320, ZNF326, ZNF518B, ZNF578, ZNF586, ZNF701, ZNF711, ZNF800, ZNF808, ZNF816, ZNF83, ZNF845, ZNF888, ZNHIT6, ZPBP2, ZSWIM2
Column: 41598_2025_27070_MOESM1_ESM.xlsx-S_tableS3-Unnamed_5

Genes (161): AMIGO3, ANTKMT, ASB18, ASCL1, B3GAT2, BARX1, BHLHE23, BORCS6, C11orf96, C2CD4D, C2orf72, CABP1, CCK, CCNO, CDKN1C, CKAP4, COX8A, CRH, CYP26C1, DIO3, DLL3, DRAP1, DUSP6, EMC6, EN2, EPOP, EVX2, FAM181B, FAM89B, FBXL8, FEZF2, FFAR4, FGF3, FGFBP3, FJX1, FOXK2, FRAT1, FSTL3, FUT4, GADD45G, GATA6, GBX2, GDF15, GDF6, GFRA4, GLTPD2, GPR62, GPR78, GSC2, GSX1, GSX2, H2AC18, H2AC19, H2AC20, H2AC6, H2BC18, H3C1, H3C6, H4C11, H4C12, H4C16, HCRT, HELT, HGH1, HMG20B, HOXA6, HOXB4, HOXD11, HOXD9, HS3ST1, ID3, IGFBP3, IGFBPL1, IL4I1, INSM2, IRF2BPL, ISLR2, ITPKA, KCNS1, KLF1, KLRG2, LHX2, LIPT2, LKAAEAR1, LRRC24, MAFB, MAP6D1, MESP1, MID1IP1, MLNR, MPC1L, MPV17L2, MRFAP1L1, MXRA8, NCBP2AS2, NICOL1, NPB, NR0B1, NR2F2, NRN1, NUDT10, NUDT11, OMP, ONECUT2, OPA3, OST4, OTUD7A, PAX1, PDCD6, PHOX2B, PLLP, POLR2I, PPIF, PRMT6, PRPH, RPP25, RRAD, RXFP3, S1PR3, SARM1, SAXO5, SELENOM, SF3B5, SHH, SHOX, SKOR2, SLC18A3, SNX18, SOWAHD, SOX3, SP6, SPRN, TAF10, TEKTL1, TEX22, THAP11, THBD, TIMP2, TLX1, TMEM160, TMEM191B, TMEM191C, TMEM203, TNNI2, TRADD, TRIM14, TRIM71, TRIM72, UBE2M, UQCR10, VAX1, VMO1, WNT5A, ZAR1, ZIC1, ZNF467, ZNF503, ZNF697, ZNF703, ZNF784, ZNF853
Column: 41598_2025_27070_MOESM1_ESM.xlsx-S_tableS3-Unnamed_6

Paper: PMC12669240
